Paper: PMC3626529
Gene lists read by software from the paper's tables and supplementary files (Rummagene). Names were converted to human gene symbols, whatever the organism studied; row order is not kept.

Column: 2047-217X-1-18-S1.docx-5-Gene_symbol
Caption: an excessive amount of computational time and memory on longer reads, for example, over **1**  Additional file 1Supplementary Method 1 P2 Improvement of Error Correction module in SOAPdenovo2. Supplementary Method 2 P5 Construction of sparse de Bruijn graph in SOAPdenovo2. Supplementary Method 3 P5 Improvement of contig building in SOAPdenovo2. Supplementary Method 4 P7 Improvement of the Scaffolding module in SOAPdenovo2. Supplementary Method 5 P8 Improvement of the GapCloser module in SOAPdenovo2. Supplementary Method 6 P9 Evaluating the GAGE dataset. Supplementary Method 7 P9 Updating the YH genome assembly. Supplementary Method 8 P10 Evaluation of the YH genome. Supplementary Method 9 P10 Machine used. Table S1. P11 Error correction results of simulated Arabidopsis thaliana reads. Table S2. P11 Computational resources consumption of error correction programs. Table S3. P11 Summary of the production of the new YH dataset. Table S4. P11 Coverage of published SD sequences of the YH genome. Table S5. P12 Coverage and fragments on repetitive genes of the YH genomes. Table S6. P12 The parameters used in SOAPdenovo2’s pipeline for YH assembly. Figure S1. P14 An illustration of co-op between Consecutive k-mer and Space k-mer. Figure S2. P14 An example of base correction by FAST approach. Figure S3. P15 An illustration of base correction by DEEP approach. Figure S4. P16 The workflow of building sparse DBG in SOAPdenovo2. Figure S5. P16 The contig type distribution of Human X Chromosome and Arabidopsis thaliana.Figure S6. P17 A theoretical topological structure of heterozygous contig pairs. Figure S7. P18 The detection and rectification of chimeric scaffolds  Click here for file
Genes (15): PDE4DIP PARG FAM86B2 CDH12 GRM5 SPDYE1 PRIM2 DPP6 NOTCH2 DUX4 HYDIN TYW1 GSTT1 CNTNAP3 FAM90A7
